Paper: PMC9922463 (part 2 of 3)
Source: Rummagene, which extracts columns of genes from supplementary tables. Genes are given as human symbols even where the study used another organism, and not in the table's order.

Column: 12935_2023_2863_MOESM1_ESM.xlsx-SuppTab_13-Unnamed_9
Genes (1721): AACS, AARS2, ABCA10, ABCB6, ABCB9, ABCC1, ABCC5, ABCC8, ABCC9, ABHD6, ABTB1, ACACB, ACD, ACIN1, ACO2, ACOT13, ACOT8, ACSBG1, ACSL3, ACTB, ACTBL2, ACTG1, ACTN2, ACTR3, ACTR3C, ACVR1B, ACYP1, ADAM17, ADAM22, ADAMTSL1, ADAR, ADAT1, ADD2, ADGRL1, ADGRV1, ADIPOR2, ADNP, ADNP2, AEBP2, AFAP1, AFG2A, AFTPH, AGO2, AGO3, AGPS, AHDC1, AHI1, AIFM2, AIG1, AK4, AK5, AK9, AKAP13, AKIP1, AKR1B1, AKR1B10, AKR1C3, AKT2, ALDH18A1, ALDH3A2, ALG10, ALG11, ALG8, ALKBH3, AMBRA1, AMIGO2, AMY2B, AMZ1, ANAPC1, ANAPC16, ANKHD1, ANKRD13A, ANKRD17, ANKRD36, ANKRD39, ANKRD42, ANKRD49, ANKS1A, ANP32A, ANP32B, ANP32E, ANXA6, AP1AR, AP1S2, AP2A1, AP3D1, AP3M1, APBB1, APBB2, APPL1, APTX, ARAP2, ARCN1, ARF1, ARF3, ARHGAP17, ARHGAP18, ARHGAP19, ARHGAP20, ARHGAP42, ARHGAP44, ARHGEF12, ARHGEF2, ARHGEF28, ARL1, ARL8A, ARMC1, ARMC6, ARMC9, ARMH4, ARNT, ARPC5, ARPP21, ARRDC2, ARSK, ASB1, ASPNAT, ASS1, ASXL2, ASXL3, ATAD1, ATF6, ATF7, ATG13, ATG16L2, ATIC, ATM, ATOSB, ATP1B3, ATP2B2, ATP2B4, ATP5F1C, ATP5IF1, ATP5MC1, ATP5MC3, ATP6V0D1, ATP6V1G1, ATP7B, ATP8B2, ATP9A, ATPSCKMT, ATXN1, ATXN1L, ATXN2L, AURKC, AVL9, AZIN2, B2M, B3GNT5, B3GNT7, B4GALNT3, BACH1, BAG1, BANP, BCAR1, BCAS2, BCDIN3D, BCOR, BCORL1, BECN1, BET1L, BLACAT1, BLOC1S6, BLTP2, BMPER, BMPR2, BOC, BOD1L1, BRCA2, BRD10, BRD4, BRD9, BRPF3, BRWD1, BSN, BTD, BTF3L4, BUD23, BZW2, C11orf52, C11orf58, C14orf119, C15orf61, C1orf174, C22orf39, C2CD3, C2orf68, C3, C3AR1, C3orf38, C3orf62, C4orf54, C6orf89, C9orf78, CA8, CAB39, CACNA1A, CACNA1C, CACNG8, CACUL1, CADPS, CALM1, CALM2, CALR, CALU, CAMK2B, CAMSAP2, CANX, CAP1, CAPG, CAPN3, CAPS2, CARS1, CASR, CAV1, CAV2, CBR4, CBX8, CBY1, CC2D1A, CC2D1B, CCDC102B, CCDC107, CCDC120, CCDC127, CCDC136, CCDC57, CCDC69, CCDC80, CCDC86, CCDC90B, CCL2, CCNA1, CCNC, CCND3, CCNF, CCNJL, CCSAP, CD151, CD164, CD226, CD274, CD34, CD74, CD86, CDC42, CDC42SE2, CDCA3, CDH1, CDH11, CDH13, CDH3, CDH7, CDK10, CDK17, CDK5R1, CDK5RAP2, CDYL2, CEBPG, CELSR1, CELSR2, CEMIP2, CEP250, CEP290, CEP95, CEPT1, CERS6, CETN2, CFAP263, CFAP91, CFAP92, CFDP1, CGRRF1, CHDH, CHMP1A, CHMP7, CHN2, CHST11, CHST14, CIC, CISD2, CKAP5, CKS1B, CLCN3, CLEC2D, CLHC1, CLIC1, CLNS1A, CLPTM1, CLPTM1L, CNDP2, CNIH4, CNOT2, CNOT6L, CNOT7, CNTD1, CNTNAP2, CNTNAP3B, CNTRL, COA4, COG5, COL1A1, COL22A1, COL4A1, COL7A1, COL8A2, COMMD2, COMMD8, COPB2, COPRS, COPS8, COPZ1, COPZ2, COTL1, COX19, COX7A2L, CPEB3, CPNE1, CPSF1, CPT1C, CPVL, CRACR2A, CRAMP1, CRBN, CREB3L2, CREB3L4, CRIPTO, CRLF3, CROCC, CRTC3, CSK, CSMD1, CSNK1G1, CSRNP3, CSTF2, CTBP1, CTBP2, CTBS, CTDSPL, CTNNAL1, CTNNBIP1, CTNNBL1, CTPS1, CTSB, CTSD, CTSF, CTSS, CTSZ, CUL5, CUX1, CXXC5, CYB5R5, CYBB, CYP27A1, DAG1, DALRD3, DAPK1, DCAF13, DCAF7, DCAF8, DCDC1, DCP2, DCPS, DCTN2, DCTN5, DDA1, DDI2, DDRGK1, DDT, DDTL, DDX11, DDX31, DDX42, DDX47, DDX55, DDX59, DDX6, DENND2B, DENND4B, DEPDC5, DHRSX, DHTKD1, DHX29, DHX36, DIABLO, DIP2A, DIS3L2, DISP1, DISP2, DLD, DLEC1, DLGAP2, DMAC2L, DMAP1, DMD, DMXL2, DNAAF1, DNAAF11, DNAAF5, DNAH3, DNAI3, DNAJA1, DNAJB1, DNAJB11, DNAJC16, DNAJC21, DNAJC24, DNAJC25-GNG10, DNAJC3, DNAJC5, DNASE1, DNM2, DNPH1, DOC2A, DOCK4, DOCK6, DOCK7, DOK6, DOLPP1, DPAGT1, DPH1, DPY19L1, DPY19L3, DPYSL5, DRG2, DSCAML1, DSE, DSG3, DTNA, DUOX2, DUS1L, DUS4L-BCAP29, DUSP16, DUSP19, DUSP3, DUSP4, DYNC1I2, DYNC2LI1, EARS2, EBPL, ECHDC2, EDA2R, EDEM3, EEF1B2, EEF2K, EFCAB14, EFL1, EGLN1, EGR1, EHD1, EHMT2, EIF2AK3, EIF2B1, EIF2B4, EIF2B5, EIF2S3, EIF3D, EIF4G2, EIF4G3, ELAVL1, ELK4, ELL2, ELMOD2, ELMOD3, ELOB, ELP2, ELP3, EMC7, EMC8, ENDOD1, ENOPH1, ENOSF1, ENOX2, ENSA, ENTPD1, ENTPD4, EOLA1, EP300, EP400, EPAS1, EPB41L4B, EPG5, EPHB2, EPHB6, EPOR, ERAP2, ERI2, ERICH3, ERN1, ESR1, ESR2, ESYT1, ETFDH, EXOC7, EYA3, EZH2, FADS1, FAM107B, FAM111A, FAM120AOS, FAM131A, FAM161A, FAM171B, FAM186B, FAM20B, FAM47E, FANCF, FARP1, FASN, FAT2, FAT4, FBL, FBRSL1, FBXL12, FBXL20, FBXL5, FBXO21, FBXO40, FBXO41, FBXO7, FBXW10B, FDFT1, FDXACB1, FGD2, FGD3, FGD4, FGF1, FGFR1OP2, FHOD3, FKBP15, FKBP9, FLAD1, FMN2, FNIP2, FOCAD, FOXK2, FOXN2, FOXO3, FRMD6, FRS2, FRYL, FSTL4, FUT8, FYN, FYRD1, G3BP1, G6PC3, GAB2, GABARAPL1, GABPB1, GABRB2, GADD45A, GALNT3, GAR1, GARIN1A, GATAD2A, GATD1, GCLC, GDI1, GET1, GGA3, GIT2, GK, GK5, GLG1, GLRX, GLRX3, GLTP, GLUD1, GLUL, GM2A, GNAQ, GNPNAT1, GNPTAB, GNS, GOLGA4, GOLGA6L4, GOLGA7, GOLGB1, GOLM1, GORAB, GORASP2, GOT1, GOT2, GPATCH11, GPD1L, GPM6B, GPN3, GPR137C, GPR155, GPR180, GRAMD4, GRB10, GRB2, GREM1, GRIK3, GRIN2A, GRIN2B, GRM4, GSK3A, GSKIP, GSPT1, GTF2H1, GTF2IRD2B, GTPBP1, GUCD1, GUK1, GZF1, HACD2, HCN1, HCN3, HDAC11, HDAC4, HDGFL3, HDHD5, HDLBP, HECTD4, HEG1, HERC2, HERC4, HGSNAT, HIF1A, HIGD2A, HINT1, HIPK2, HIRIP3, HIVEP3, HLCS, HM13, HMCN2, HMGCR, HMGCS1, HNRNPR, HS6ST1, HSD17B12, HSDL1, HSPA12A, HSPA1B, HSPA5, HSPBAP1, IAH1, ICA1L, ICMT, IDO1, IDS, IFRD1, IFT25, IFT70A, IGDCC3, IGF2R, IGFBP4, IGSF9B, IKZF2, IKZF3, IL15, IL17RE, ILK, IMMP2L, IMMT, INAFM2, INHBE, INIP, INO80D, INPP5F, INPP5K, INSYN2B, INTS3, INTU, IPPK, IQCH, IQGAP1, IQSEC1, IQSEC2, IRAK1, IRF9, ISCA2, ISY1, ITGA4, ITGAV, ITGB5, ITPRID2, JAK1, JAM3, JPT1, JPT2, JRK, KAT6A, KAT6B, KATNAL1, KBTBD2, KCNA2, KCNAB2, KCNJ15, KCNJ6, KCNK12, KCNS1, KCNV1, KDM1A, KDM4C, KDM4D, KDM5C, KDM6A, KEAP1, KHDC1, KHDRBS1, KHK, KIAA0753, KIAA1671, KIF21B, KIF26B, KIF5A, KIF5C, KIFAP3, KLC1, KLHDC4, KLHL12, KLHL18, KLHL20, KLHL23, KLHL24, KLHL3, KLHL33, KMT2D, KRIT1, KRT4, KY, L2HGDH, LACC1, LAMA4, LAMB1, LAPTM4B, LARS1, LARS2, LCN2, LDAH, LDLRAD4, LEPROT, LETMD1, LGALS8, LGI2, LHX4, LIF, LIMD1, LINS1, LIX1L, LMAN1, LMBR1L, LMBRD2, LOXL1, LPA, LPAR1, LPIN1, LRCH2, LRCH4, LRFN3, LRIG2, LRIG3, LRIT1, LRP8, LRPPRC, LRRC41, LRRC42, LRRC7, LRRC74B, LRRC8C, LSM4, LSM6, LSM8, LTA4H, LTN1, LUC7L2, LY96, LYPD5, LYPLA1, LYPLAL1, MAGEF1, MAN1A1, MAN2C1, MANEAL, MAP2, MAP2K3, MAP4K2, MAP7D3, MAPK14, MAPKAPK2, MAPKAPK5, MAPRE1, MARF1, MAT2A, MBD5, MBIP, MBOAT7, MCL1, MCOLN2, MCUR1, MEAF6, MECOM, MED12L, MED17, MED27, MED29, METTL3, MFAP3, MFN1, MFSD6, MGAT5, MIA3, MICAL2, MICAL3, MICALL2, MICOS10, MIDN, MIMS1, MIMS2, MINDY2, MKI67, MKRN2, MLEC, MMAB, MMD, MMP16, MMS19, MMUT, MOAP1, MOB3C, MOK, MON2, MORC3, MORN1, MOSMO, MOV10, MPI, MPP3, MPV17L, MRFAP1L1, MRPL13, MRPL21, MRPL30, MRPL43, MRPL57, MRPS11, MRPS21, MRPS6, MSI2, MT-ATP6, MT-ATP8, MT-CO1, MT-CO2, MT-CO3, MT-CYB, MT-ND1, MT-ND2, MT-ND3, MT-ND4, MT-ND4L, MT-ND5, MT-ND6, MTCH1, MTCH2, MTERF2, MTF2, MTIF2, MTMR12, MTMR4, MTPN, MTRFR, MTSS1, MUC12, MUC5AC, MUCL3, MVP, MXD4, MYB, MYL12A, MYO10, MYO19, MYO1D, MYO5A, MYO6, MYO9B, MYOCD, MYT1L, N4BP1, N4BP3, NAA10, NAAA, NAB1, NAE1, NAGA, NANS, NASP, NAT10, NAV2, NAV3, NBEAL1, NBPF19, NBPF20, NCALD, NCAPD2, NCAPD3, NCBP1, NCOR2, NCSTN, NDFIP2, NDUFAF7, NDUFS2, NEBL, NECAB1, NECAP1, NECTIN1, NEDD4, NEGR1, NEK3, NELFA, NELFE, NEMF, NEMP2, NEXMIF, NF1, NFATC2IP, NFKBIA, NFYA, NHERF1, NHS, NIN, NIP7, NLN, NME2, NME7, NOD2, NOL4L, NOLC1, NOVA2, NPC1, NPC2, NPIPA1, NPIPB5, NPIPB8, NR1H3, NR3C2, NR4A3, NSA2, NSD2, NSFL1C, NSUN3, NSUN4, NSUN6, NT5C1A, NT5C2, NTRK2, NUDCD1, NUDT16, NUDT16L1, NUFIP1, NUMBL, NUP214, NUP62, NUS1, NXPE3, OAS3, OAZ1, OAZ2, OBI1, OBSL1, ODF2L, OFD1, OGDH, OGFOD3, OGFRL1, OLFM1, OPCML, OPRM1, OPTN, OR1C1, OSBPL10, OSBPL1A, OSBPL2, OSBPL3, OSBPL6, OSBPL8, OSGEP, OTUD1, OTULIN, OXNAD1, OXSR1, P3H1, P4HB, PACRG, PAFAH1B1, PAK5, PALM2AKAP2, PANK2, PAPLN, PAPPA2, PARD6G, PARP14, PARP8, PARP9, PAX5, PCDH9, PCDHA10, PCDHB12, PCDHB14, PCDHB2, PCF11, PCGF5, PCNX1, PDCD2, PDCD4, PDE4D, PDE4DIP, PDGFRL, PDIA6, PDLIM4, PEAK1, PELI3, PER1, PEX1, PEX19, PFDN5, PFKFB2, PFKM, PGM5, PHF1, PHF14, PHF8, PHKG2, PHLPP2, PHYH, PI4KA, PIAS1, PIGB, PIGN, PIGX, PIH1D1, PIK3C2B, PIK3CA, PIK3R5, PIM1, PIP5K1A, PITPNC1, PJA1, PKD2, PKHD1, PKLR, PKP2, PKP4, PLBD2, PLCG1, PLD5, PLEKHA8, PLEKHG4B, PLEKHG5, PLIN3, PLPP5, PLXDC2, PLXNA2, PMM2, PNN, PNO1, PNRC2, POFUT2, POGZ, POLD3, POLR1H, POLR2J3, POLR3C, POMT1, POMT2, POTEM, POU6F1, PPARGC1B, PPIA, PPIB, PPIG, PPIP5K1, PPM1B, PPM1H, PPM1L, PPP1R12A, PPP1R12B, PPP1R13B, PPP1R1B, PPP1R2, PPP1R3E, PPP1R7, PPP1R8, PPP2R1B, PPP4R1, PPT2, PRAME, PRDM10, PRDM15, PRDX1, PREB, PREPL, PRKAA1, PRKAA2, PRKN, PRKRA, PRLR, PRMT1, PROX1, PRPF19, PRPF38A, PRPF38B, PRPF40B, PRPF8, PRR13, PRRT2, PRTG, PSAP, PSD3, PSD4, PSG4, PSIP1, PSMA2, PSMD11, PSME2, PTCD3, PTCH1, PTEN, PTGES3, PTK6, PTK7, PTPDC1, PTPN11, PTPN9, PTPRA, PTPRJ, PTPRO, PUS10, PXDN, PXYLP1, PYCR2, PYM1, QSOX1, QTRT2, RAB11FIP1, RAB3C, RAB3IP, RAB5B, RAB7A, RAB8B, RABEPK, RABGAP1, RABIF, RABL2A, RABL3, RABL6, RAD18, RAD51C, RAET1E, RAG1, RALBP1, RALGPS2, RANBP17, RANBP9, RAP1A, RAP1GDS1, RAPGEF3, RAPGEF5, RASA4, RASGRF2, RBBP4, RBBP7, RBM12B, RBM28, RBM34, RBM6, RBMS3, RBX1, RC3H1, RCAN1, RCBTB2, RCHY1, RCSD1, REC8, REL, RELN, RELT, RETREG1, RFC5, RFWD3, RGP1, RGS22, RHOQ, RIC3, RIC8A, RIMKLB, RIPOR2, RNASET2, RNF115, RNF121, RNF126, RNF13, RNF130, RNF144B, RNF149, RNF167, RNF168, RNF170, RNF182, RNF212, RNF213, RNPEP, ROCK1, RPA1, RPAIN, RPL23A, RPL34, RPL37, RPL38, RPL39, RPL41, RPLP2, RPP40, RPS11, RPS29, RPS6KA5, RPS9, RRM1, RRM2B, RRS1, RSAD1, RSBN1, RSPH3, RSU1, RTF1, RTL5, RUBCNL, RUNX1T1, RWDD2B, RYBP, RYR2, S100A4, SAAL1, SALL4, SARM1, SART3, SAXO1, SBSPON, SC5D, SCFD2, SCIN, SCLY, SCML4, SCN2A, SCP2, SCRN1, SEC23IP, SEC61G, SECISBP2L, SELENOF, SELENOK, SEM1, SEMA3C, SEMA6A, SENP5, SEPHS2, SEPTIN11, SEPTIN7, SERPINH1, SERTM2, SETBP1, SETD1A, SETD6, SF3A1, SF3B2, SF3B5, SFI1, SFR1, SFXN3, SGK3, SGPL1, SGSH, SH3PXD2B, SHC3, SHC4, SHE, SHLD3, SHOC2, SHROOM3, SHTN1, SIK2, SINHCAF, SIRT3, SKP1, SLC10A7, SLC11A1, SLC11A2, SLC16A14, SLC17A6, SLC1A5, SLC22A7, SLC25A26, SLC25A29, SLC25A35, SLC25A37, SLC25A4, SLC29A2, SLC31A2, SLC35A3, SLC35D2, SLC35E4, SLC35F6, SLC36A1, SLC37A1, SLC38A10, SLC39A13, SLC39A7, SLC39A9, SLC41A3, SLC44A1, SLC44A4, SLC4A8, SLC66A3, SLC68A1, SLC7A1, SLC7A14, SLC7A5, SLC7A8, SLC9A6, SLC9D1, SLCO5A1, SMAP2, SMARCA1, SMARCA5, SMARCB1, SMC6, SMCR8, SMG1, SMIM10L2A, SMIM7, SMNDC1, SMYD2, SNAPC3, SNAPIN, SNCA, SNF8, SNRNP200, SNRNP40, SNRPA1, SNRPD2, SNW1, SNX15, SNX16, SNX17, SNX18, SNX2, SOBP, SOCS7, SON, SORCS1, SOWAHC, SP4, SPDL1, SPG21, SPG7, SPIN1, SPIN3, SPOP, SPOPL, SPP1, SPRY3, SPTBN2, SQOR, SRA1, SRBD1, SRGN, SRP14, SRP19, SRP54, SRPRB, SSH2, SSR1, SSR3, SSX2IP, ST14, ST3GAL2, ST3GAL3, ST7, STAG1, STARD5, STAT2, STAT3, STAU2, STIMATE, STK10, STK16, STK3, STK32A, STK33, STK36, STN1, STRIP2, STS, STX3, STX4, STXBP2, SUGP2, SUGT1, SULF1, SUMO2, SUSD6, SUZ12, SWT1, SYNE1, SYNPO, SYNPO2, SYPL1, SYT15B, SYT16, SZT2, TAC4, TADA3, TAF11L5, TAF1C, TAFA2, TAGLN, TANC1, TAOK3, TAPBP, TAPT1, TBC1D1, TBC1D16, TBC1D23, TBC1D24, TBC1D30, TBC1D4, TBXAS1, TC2N, TCEA2, TCF25, TCF4, TCFL5, TCTA, TDRP, TECPR2, TENT4A, TEP1, TEPSIN, TESK2, TF, TFAM, TFAP4, TFB2M, TFCP2L1, TFRC, TGFBR3, TGIF1, THADA, THAP11, THAP2, THG1L, THOC3, THSD7A, THUMPD1, TIAL1, TIAM1, TIMCC, TIMM44, TIPIN, TJAP1, TLE3, TLL2, TLN1, TM9SF4, TMBIM4, TMEM106B, TMEM106C, TMEM121B, TMEM123, TMEM138, TMEM165, TMEM167B, TMEM181, TMEM184A, TMEM184B, TMEM185A, TMEM218, TMEM248, TMEM250, TMEM266, TMEM35A, TMEM40, TMEM45A, TMEM50A, TMEM51, TMEM63A, TMEM67, TMEM70, TMEM9B, TMSB4X, TNC, TNFAIP3, TNFRSF11A, TNKS, TNPO2, TNPO3, TNR, TNRC6A, TNRC6B, TNRC6C, TOGARAM2, TOMM22, TOPBP1, TOR1A, TOR1AIP1, TOR3A, TP53I3, TP53RK, TPH2, TPO, TPP2, TPR, TPRKB, TPST1, TRAF3, TRAF4, TRAK1, TRAPPC11, TRAPPC2, TREM1, TRIAP1, TRIM11, TRIM27, TRIM28, TRIM32, TRIM33, TRIM35, TRIM44, TRIM45, TRIM66, TRIO, TRIP4, TRMT2B, TRPM3, TSC1, TSLIG1, TSPAN14, TSPAN17, TSPAN33, TSR1, TSR2, TTC16, TTC21A, TTLL7, TTPAL, TTYH3, TUBA1B, TUBB, TUBB8, TUBGCP2, TUSC3, TUT7, TVP23A, TXLNA, TXLNG, TXNDC15, TXNL4B, TXNRD1, U2AF1, U2SURP, UAP1, UBAP2, UBASH3B, UBB, UBC, UBE2A, UBE2D1, UBE2D2, UBE2J2, UBE2Q1, UBE2QL1, UBE2R2, UBE3C, UBN1, UBR4, UBXN8, UCHL3, UCK2, UCKL1, UGCG, UIMC1, UNC13A, UNC50, UNC5D, UNK, UPF3A, UQCC2, UQCC5, UQCRQ, URB2, UROS, USB1, USH2A, USP10, USP11, USP15, USP25, USP28, USP31, USP34, USP48, USP6, UST, UTP20, UTP3, UTP6, UTRN, VAPA, VIM, VMP1, VPS13B, VPS13C, VPS37B, VRK2, VSTM4, VWA5B1, WAC, WASF3, WDR20, WDR3, WDR35, WDR43, WDR45, WDR59, WDR73, WIPF1, WIPF2, WTAP, XPNPEP1, XPO4, XPO5, XPO6, XRCC5, XRN1, YBEY, YBX1, YTHDC1, ZBED1, ZBTB16, ZBTB39, ZBTB44, ZBTB5, ZBTB9, ZC3H10, ZC3H12C, ZC3H15, ZCCHC2, ZCCHC9, ZDHHC22, ZDHHC7, ZDHHC9, ZFAND6, ZFC3H1, ZFP30, ZFP69B, ZFYVE1, ZFYVE19, ZHX3, ZMAT4, ZMYND8, ZNF160, ZNF181, ZNF189, ZNF197, ZNF208, ZNF211, ZNF222, ZNF23, ZNF250, ZNF251, ZNF26, ZNF264, ZNF324, ZNF326, ZNF335, ZNF34, ZNF343, ZNF419, ZNF423, ZNF44, ZNF470, ZNF483, ZNF490, ZNF506, ZNF510, ZNF511, ZNF544, ZNF548, ZNF555, ZNF563, ZNF592, ZNF598, ZNF611, ZNF619, ZNF660, ZNF664, ZNF667, ZNF674, ZNF700, ZNF714, ZNF736, ZNF780B, ZNF786, ZNF791, ZNF800, ZNF816, ZNF853, ZNF91, ZNFX1, ZNHIT3, ZNRF1, ZNRF2, ZSCAN12, ZSCAN32, ZSWIM7, ZZEF1, ZZZ3

Column: 12935_2023_2863_MOESM1_ESM.xlsx-SuppTab_14-Unnamed_7; 12935_2023_2863_MOESM1_ESM.xlsx-SuppTab_21-Unnamed_7
Genes (830): A2M, AAK1, ABCA6, ABCB6, ABCB9, ABCC11, ABCC9, ABHD12, ACACB, ACAD11, ACAD8, ACAT1, ACBD7, ACD, ACOX1, ACSBG1, ACSL3, ACTG1, ADAM32, ADAMTSL1, ADARB1, ADAT1, ADCYAP1R1, ADD2, ADGRD1, ADGRL1, AGAP3, AGBL1, AGBL4, AHDC1, AHSA1, AKR1C3, ALDH18A1, ALDH1A3, ALDH3A2, ANGEL2, ANKRD17, ANKRD36, ANKRD39, ANKRD6, ANKS1A, ANXA2, AP1AR, AP3M2, AP4E1, AP5B1, APPL1, APTX, ARAP2, ARFGAP2, ARHGAP20, ARHGAP42, ARHGAP44, ARHGEF28, ARMC1, ARMC9, ARRB1, ASPNAT, ASXL3, ATAD2B, ATF6, ATG13, ATIC, ATOH8, ATOSB, ATP5IF1, ATP6V1G1, ATP7A, ATP7B, ATP8B2, ATP8B4, ATXN1L, AURKAIP1, BCORL1, BECN1, BET1L, BHMT2, BPGM, BRD3OS, BSN, BTBD1, BTD, BTF3L4, BUD31, C15orf40, C2CD3, C3, CACNA1C, CACNA2D4, CACUL1, CALM1, CALR, CALU, CAMK2B, CAMK2G, CANX, CARS1, CASP9, CASR, CAV1, CAV2, CBY1, CCDC127, CCDC32, CCDC90B, CCDC93, CCND2, CD74, CD96, CDC14B, CDC42BPA, CDCA3, CDH1, CDH11, CDHR3, CDK4, CDK5RAP2, CDON, CDYL2, CENPT, CEP250, CEP290, CEP57, CEP57L1, CEP63, CEP89, CEP97, CERS6, CFAP91, CHD1L, CHIC1, CHID1, CHMP1A, CHMP7, CHN2, CIITA, CKAP5, CLASP2, CLCN5, CLHC1, CLIP4, CLTCL1, CNDP2, CNOT4, CNTRL, COG8, COL25A1, COL4A1, COL6A3, COL8A2, COMMD2, COPRS, CPNE1, CPT1C, CRAMP1, CREB3L2, CRELD2, CSNK1G1, CTBS, CTDSP2, CTNND1, CTPS1, CYC1, DAD1, DAG1, DALRD3, DAPK1, DBNDD2, DCBLD2, DDI2, DDR2, DDRGK1, DDX31, DDX47, DENND2B, DENND4B, DEPDC5, DHTKD1, DHX33, DIAPH1, DIS3L2, DISP1, DLG2, DLGAP1, DLGAP2, DMAP1, DMD, DNAAF1, DNAH3, DNAJB2, DNAJC16, DNAJC2, DNAJC21, DNAJC24, DNAJC5, DNER, DNM2, DPF3, DRC9, DRG1, DRG2, DSTYK, DTNA, DUSP16, DUSP18, DUSP8, DVL2, DYM, EEF1B2, EEF2K, EFR3A, EGLN1, EGLN3, EHMT2, EID2B, EIF2B4, EIF2B5, EIF4H, ELAC1, ELF1, ELL2, ELMO2, ELOB, ELOVL7, ELP5, ENOX2, ENTPD1, ENTPD4, ENTPD7, ENTREP3, EOLA1, EPAS1, EPB41L4B, EPS8, ERAP2, ERCC4, ERI1, ERI2, ERN1, FADS1, FAM161A, FAM186B, FAM193B, FAM78A, FARP1, FARP2, FAT4, FBXL12, FBXL20, FBXO31, FBXO41, FCGR2A, FDPS, FEZ1, FGFR1OP2, FKBP11, FKBP2, FKBP5, FLAD1, FLI1, FMN2, FNBP4, FNIP2, FOXJ2, FREM2, FUT9, FZD1, G3BP1, GAB2, GABPA, GABRB2, GADD45A, GALC, GARIN1A, GATAD2A, GATAD2B, GBF1, GCK, GFOD2, GHITM, GIT1, GK, GK5, GLYCTK, GNA11, GNPTAB, GOLGB1, GOT1, GPR173, GRAMD2B, GRB10, GRIA4, GRIK2, GRIK3, GRIN2B, GSPT2, GUCD1, GZF1, HACD2, HCN3, HDAC4, HDHD5, HEBP2, HEG1, HIRIP3, HLCS, HLX, HMGCR, HMGCS1, HSD17B12, HSDL1, HSPA12A, HSPA1B, HSPA8, HUS1, IDS, IFRD2, IFT43, IGDCC3, IGF2R, IGFBPL1, IGSF10, IGSF9B, INHBA, INO80D, INPP5E, INSIG2, INSR, INTS3, IPO11, IQGAP1, IQSEC1, IQSEC2, ITGA2B, ITGA9, ITGBL1, ITK, ITPRID2, IWS1, JADE2, JAK1, JAK2, JCAD, JMJD4, KANTR, KAT6B, KATNIP, KBTBD8, KCNA2, KCNV1, KDM4C, KDM5C, KDM6A, KIAA1549L, KIAA1671, KIF26B, KIF5A, KLHDC4, KLHL18, KLHL20, KLHL41, KMT2E, KMT5A, KRT10, KYNU, LAMA4, LAMB2, LAMTOR4, LARS2, LEPROT, LETM1, LETMD1, LGALS3, LIF, LIMK1, LINS1, LIX1L, LOC105379199, LONP2, LOXL1, LPA, LPAR1, LPCAT3, LPGAT1, LRRC27, LRRC3B, LRRTM1, LSAMP, LSM8, MAF, MAML2, MAMLD1, MAN2C1, MANBA, MANSC1, MAP1LC3A, MAP2K3, MAPK10, MCM3, MCUR1, MDN1, MED1, MEF2D, METTL3, MEX3C, MFGE8, MFN1, MICAL3, MICALL2, MID1, MIF, MIMS1, MKRN2, MMP24OS, MOSMO, MPHOSPH9, MRPL13, MRPL30, MT-ATP6, MT-ATP8, MT-CO1, MT-CO2, MT-CO3, MT-CYB, MT-ND1, MT-ND2, MT-ND3, MT-ND4, MT-ND4L, MT-ND5, MT-ND6, MTCH1, MTCH2, MTF2, MXD1, MXD4, MYO19, MYO9A, N4BP1, N4BP2L1, NAA20, NAAA, NAIP, NAV3, NBPF20, NCALD, NCAPD2, NCOA1, NDUFAF7, NDUFS2, NECTIN1, NECTIN3, NEGR1, NEK9, NFATC2IP, NIBAN1, NIN, NIP7, NIPBL, NLN, NME2, NOP56, NOTCH2, NPHP3, NPHP4, NPIPB4, NRBP1, NREP, NSD1, NSD2, NSFL1C, NSUN6, NUDCD2, NUDT16, NUP214, NUP62, NYNRIN, OAS3, OFD1, OSBPL2, OTUD1, OTUD3, OTULIN, OXNAD1, OXSR1, PAFAH1B1, PAPPA, PARP9, PARVB, PAX5, PBXIP1, PCDH9, PCF11, PCNX1, PDCD11, PDE10A, PDE4DIP, PDGFRL, PDLIM4, PFDN5, PFKM, PHACTR4, PHB1, PHB2, PHF14, PHKG2, PHLDB1, PIAS1, PIGG, PIH1D1, PIM1, PIP5K1C, PITPNC1, PLCB1, PLCB4, PLCG2, PLEKHG4B, PLGLB2, PNISR, PNN, PNRC2, POLD3, POLG, POMGNT1, POMK, POMT1, POMT2, PPIP5K1, PPM1H, PPP1R13B, PPP1R3E, PPP1R8, PPP2R1B, PPT2, PRDM15, PRDX3, PREB, PRKAA1, PRKRA, PRLHR, PRPF38A, PRPF40B, PRPSAP1, PRR13, PRR14, PRSS23, PRTG, PSMB1, PSMB3, PSMB4, PSMD14, PSME2, PSME3IP1, PTGES2, PTOV1, PTTG1IP, PUS1, PXYLP1, PYM1, RAB3C, RAB6B, RAB8B, RAI14, RALGAPB, RAP1GDS1, RASA4, RASGRF2, RASSF1, RBBP4, RBM6, RBSN, RBX1, RCSD1, RDX, REC8, RETREG2, RFWD3, RIC3, RIC8A, RIF1, RIPOR2, RNF170, RNF182, RPAIN, RPL13, RPL18, RPL23A, RPL37, RPP40, RPS29, RPSA, RSKR, RTF1, RTL5, RTRAF, RTTN, RUNX1T1, SACK1F, SAP30L, SARM1, SC5D, SCIN, SCRN1, SCRN2, SDF4, SEC61G, SENP5, SEPTIN11, SEPTIN3, SERINC1, SETD1A, SETDB1, SF3A1, SFXN5, SGTA, SHTN1, SIPA1L1, SIPA1L2, SIRAL2, SLC10A7, SLC12A9, SLC16A14, SLC17A6, SLC25A26, SLC25A35, SLC25A4, SLC25A51, SLC2A11, SLC35B4, SLC35F6, SLC35G2, SLC36A1, SLC37A1, SLC39A9, SLC41A3, SLC7A14, SLC7A2, SLC7A5, SLC8B1, SLC9A6, SLF2, SMAD3, SMPD1, SNAPIN, SNRNP40, SNRPA1, SNTG1, SNX9, SOBP, SPAST, SPCS3, SPECC1, SPOPL, SPRY3, SPTBN2, SRSF8, SSPN, ST18, ST6GALNAC3, STAG1, STK26, STK3, STK36, STRADB, STRIP2, SULF1, SUSD6, SV2B, SWAP70, SWT1, SYNPO, SYNPO2, SYT16, SYVN1, TAB3, TACC1, TAF10, TAF1C, TAGLN, TANC1, TATDN2, TBC1D13, TBC1D16, TBC1D30, TC2N, TCP1, TCP11L2, TCTA, TECPR1, TECTA, TF, TFB2M, TGFBR2, THADA, THAP2, TIAM2, TIMCC, TLE3, TLL2, TMEM117, TMEM121B, TMEM126B, TMEM138, TMEM50A, TMEM63A, TMEM70, TMPPE, TMUB2, TNFRSF11A, TNPO3, TNS1, TOGARAM2, TOR1AIP1, TPI1, TPP1, TPP2, TRIM44, TRIO, TRMO, TRPM3, TSC1, TSC22D1, TSG101, TSLIG1, TSPAN14, TTC16, TTC21A, TUBA1B, TUBGCP2, TUSC2, TUT7, TVP23A, TXLNG, TXN, U2SURP, UBAP2, UBB, UBE2A, UBE2D2, UBE2J2, UIMC1, UNC50, UNK, UPF3A, UQCRB, URB1, USF2, USH2A, USP10, USP25, USP48, UST, UTP20, VCL, VGLL4, VIM, VMP1, VPS26B, VPS37B, VPS45, WDFY2, WDR45, WDR59, WDR91, WFDC1, WIPF2, WNT5B, WSCD2, XPO6, XRN1, XYLT1, ZACN, ZBED5, ZBTB39, ZBTB44, ZC3H10, ZC3H12C, ZC3H15, ZC3H7A, ZDHHC22, ZDHHC7, ZDHHC9, ZFP36L2, ZFYVE19, ZFYVE27, ZKSCAN1, ZMAT4, ZMYND11, ZNF133, ZNF181, ZNF19, ZNF219, ZNF226, ZNF23, ZNF26, ZNF318, ZNF326, ZNF334, ZNF335, ZNF382, ZNF395, ZNF419, ZNF426, ZNF439, ZNF496, ZNF500, ZNF528, ZNF544, ZNF548, ZNF587, ZNF592, ZNF598, ZNF611, ZNF615, ZNF622, ZNF646, ZNF649, ZNF704, ZNF780B, ZNF791, ZNF800, ZNF81, ZNF814, ZNF880, ZNF91, ZNF93, ZNRF1, ZSCAN30, ZSCAN32, ZSWIM7

Column: 12935_2023_2863_MOESM1_ESM.xlsx-SuppTab_15-Unnamed_7
Genes (161): ACOT9, ADAMTS2, ADAP2, ADGRE2, AGGF1, ALPK1, ANO3, AP3D1, APOL4, APPL1, ARAP2, ASTE1, ATP1B2, BAIAP2, BLTP1, C9orf78, CAPS2, CCDC8, CD96, CFI, CHIC1, CLEC2D, CLN3, CNOT4, COIL, COL8A2, COMMD2, COPRS, CRAMP1, CREB5, CTNNA2, CUL4B, CXCL8, CYREN, DCDC1, DIPK1C, DMTF1, DNAJC8, DTX4, DUSP19, EEF2K, EHMT2, ELF3, ERBB3, ESRRG, FAM161A, FASTKD3, FBLN7, FCGR2A, FOXK2, FOXO4, FRMD6, FSTL4, GAN, GCNT1, GK5, GLI3, GLIPR2, GPR88, GRAMD1A, GRIK3, HLA-G, HSBP1, IGFBP3, IGSF9B, IL1R1, IL7R, INF2, IQSEC2, ITK, JDP2, KCNC4, KCNN4, KIF3B, KMT2D, LIMS1, LOC105379199, LONP1, MAP1LC3B, MAPK1, MARS2, MBD6, MED4, MEST, MICAL2, MYO19, NBPF19, NCAPD3, NCMAP, NECTIN1, NPIPB8, NSD2, NT5C1A, NT5DC3, ODF2, OTUD1, PCDHB8, PDE1B, PGR, PHACTR4, PLCG2, PPP1R13B, PRKCQ, PROKR1, PSMB4, PTPRE, RAB6C, RAD18, RANBP17, RBL1, RBM18, RBM7, RCC1, RHBDF2, RIC3, RNF212, RPH3AL, RUNX1T1, SCIN, SERF1A, SHOC2, SIM2, SLC10A7, SLC25A18, SLC25A29, SLC25A51, SLC30A10, SLC7A2, SLIT2, SMARCC2, SOWAHC, SPEN, SPRY3, SPTY2D1, TAFA2, TF, TGFB1I1, TLN2, TMC2, TMEM123, TMEM170B, TNRC6B, TOM1L1, TP53AIP1, TRIM3, TSPAN17, TTC16, UBE2W, VIPR2, VPS41, VSIG10, WNT5A, YTHDF3, YY1, ZNF101, ZNF160, ZNF2, ZNF235, ZNF34, ZNF490, ZNF592

Column: 12935_2023_2863_MOESM1_ESM.xlsx-SuppTab_16-Unnamed_7
Genes (247): ABCA3, ABCB7, ABCC11, ABCD3, ACAD8, ACSBG1, ACSL3, ADAM32, ADAT2, ADH1B, AIP, ALDH1A2, ALKBH1, ANGEL1, AP4E1, AP5B1, ARL4C, ARL6IP6, ATP5IF1, ATP7B, BHLHE40, BLNK, BLTP1, BNIP2, BOC, BRD2, C19orf12, C21orf91, CAMTA1, CCAR1, CCDC85C, CCN2, CD226, CD5, CDCA3, CDH11, CDO1, CELF1, CELSR1, CHRM5, CITED2, CLEC2D, CNNM4, COLGALT1, COPS5, CR1, CRAMP1, CREB5, CRK, CSMD2, CYB5R2, DDR2, DISC1, DLC1, DSTYK, DTX4, ECHS1, EDEM1, ERAP2, ETV3, EYA3, FAM161A, FAM229B, FAT2, FBLN5, FGD4, FLI1, FOSB, FOSL2, FOXO4, FRMD6, FYN, GALNS, GAN, GCOM1, GK5, GLI2, GLIPR1, GOLGA6L4, GORASP1, GPATCH11, GPRASP3, GRIA3, GRIK3, GTPBP1, HERC2, HERC3, HIRIP3, HLA-G, HLTF, ICAM1, IFT140, ISOC2, JPT2, KAZN, KCNG1, KIF1B, KIRREL1, KLHL18, LARS2, LGALS9, LHX4, LIPG, LMLN, LPAR1, LPCAT3, LRCH3, LRPPRC, LRR1, LRRTM2, LUC7L2, LZTR1, LZTS1, MARCHF1, MBD4, MBP, MEGF9, METTL1, MEX3A, MIA3, MIF, MKI67, MNMIP1, MORC3, MOSPD1, MPC1, MRPS5, MRRF, MSR1, MTAP, MTCL1, MYO19, NBPF9, NDUFC1, NECTIN1, NFIA, NKD1, NOL9, NPAT, NPIPB5, NPIPB8, NUDT2, NUP58, NWD2, OCLN, OR3A2, OTOG, OTULIN, OXNAD1, P4HA2, PAPPA, PARP16, PARVB, PAX5, PCGF5, PCSK5, PHACTR4, PIP4K2B, PLCB4, PLEKHA7, PLEKHA8, PLIN2, PLRG1, PMS1, PPARA, PPM1A, PPP1R7, PPP6R3, PROKR1, PRPF39, PSMA7, PTPN21, PTPRH, PUS10, RAB34, RALBP1, RB1, RBMX2, RCC1, RGMA, RGS3, RNF139, RNF212, RNMT, ROGDI, RPF1, RPL28, RPS12, RPS5, RSU1, RTL6, RUNX1, RUNX1T1, RYR2, SALL1, SAMD3, SCIN, SEPHS2, SFT2D1, SLC10A7, SLC25A51, SLC30A10, SLC6A1, SLC6A5, SLC71A1, SLC7A2, SLC8B1, SLC9A6, SMARCC2, SMPD1, SNX32, SPRY3, STAG3, SURF6, TAF1, TAL1, TBX2, TET3, TFCP2L1, THYN1, TMEM138, TMEM218, TNFAIP3, TOP1MT, TPH2, TRIM73, TRPM3, TSC22D1, TSPAN17, TTC13, TTC16, UBE3C, USP19, USP46, UTP15, WDR3, WSCD2, WWC1, WWC2, XRN1, ZMYND8, ZNF519, ZNF598, ZNF606, ZNRF1, ZSCAN32, ZSCAN5A

Column: 12935_2023_2863_MOESM1_ESM.xlsx-SuppTab_17-Unnamed_7
Genes (287): AARS1, AASS, ACP6, ACSS1, ADAM17, ADAT2, ADNP2, AFG2A, ANKRD36B, AP2A1, APP, ARAP2, ARFGAP1, ARHGAP26, ARHGEF10, ARHGEF16, ARIH2, ASF1A, ATAD2B, ATP7B, ATP8A2, B3GALNT2, B4GALT3, BLTP2, BRD2, BTD, C15orf61, C2CD3, CAB39, CALM1, CAMK2B, CAPS2, CASK, CATSPER2, CBFA2T2, CCAR1, CCDC126, CCDC50, CCDC80, CCS, CD2AP, CD74, CDH7, CDK16, CEP43, CFAP92, CHRNB2, CKAP5, CLDND1, CLK2, CNNM4, COL8A2, COX19, CPNE3, CREB3L2, CRELD1, CSNK2A2, CTNNA2, CTPS1, CXCL8, CYB561D1, CYSTM1, DAPK1, DEPDC5, DERL3, DHTKD1, DLGAP2, DMD, DMTF1, DNAH3, DPF3, DRC4, EHMT2, ENTPD1, ERC1, ETAA1, EXOSC2, EYA3, FAIM2, FAM13A, FAM76B, FARP2, FBXL20, FBXW11, FBXW2, FGD4, FHIP1B, FHOD3, FICD, FKBP14, FLOT1, FOXJ3, FOXK2, GARIN1A, GBF1, GK5, GNAO1, GNAQ, GNAS, GOLGA7B, GPT2, GRIK3, GTF3C1, GTF3C4, HAUS4, HPS4, HSD17B4, HSDL2, IFRD2, IFT43, IFTAP, IST1, ITPR2, KCNC1, KDSR, KIAA0753, KLHL24, KSR2, KTN1, LAMC2, LAMTOR2, LAMTOR3, LDB1, LETM1, LGI2, LIMD1, LMCD1, LPAR1, LRRC28, LSM8, LSS, LY6G5C, LYSMD4, MALT1, MAP4K4, MARK2, MBD5, MCC, MCM3AP, MELTF, MKRN1, MLH3, MLXIP, MRPL14, MRPL47, MRRF, MST1, MTHFD2L, NAA15, NAA25, NANOS1, NANS, NAV2, NBPF1, NCAPD3, NDUFA9, NEK1, NFATC4, NFE2L1, NOMO2, NPHP4, NQO1, NRP2, NYAP2, OCIAD1, OSBPL1A, PABPN1, PACSIN2, PAX5, PCGF5, PDCD11, PDIA6, PDK1, PDXDC1, PHF14, PIGG, PIK3AP1, PIK3C2A, PIP5K1C, PLAUR, PLIN2, POLD3, POP1, PPP1R13B, PROX1, PRPF39, PRRC2C, PRSS23, PRTG, PSME3IP1, PTCH1, PTN, RAB11FIP4, RAB23, RAB5B, RABGAP1, RANBP17, RBM45, RGMB, ROCK1, RPAP2, RPL9, RRAGC, RSPH3, RSRC2, RUVBL1, RYR2, SACK1F, SAMD4A, SARM1, SCFD2, SCN3B, SEC23IP, SEPTIN8, SETBP1, SETD7, SEZ6, SFMBT1, SH3BP4, SIAH3, SLC13A4, SLC25A38, SLC2A1, SLC35D1, SLC3A2, SLC6A6, SLITRK5, SMAD2, SNX2, SOD2, SOWAHC, SPAG9, SPAST, SPATA6L, SPEG, SRRM2, SRXN1, SSC5D, ST8SIA3, ST8SIA5, STK11IP, STK40, STON1, STXBP2, TAOK3, TARBP1, TFIP11, THNSL2, THOC3, TKFC, TMEM138, TMEM192, TMOD3, TMUB2, TNFAIP3, TRIB1, TRIP4, TSPAN17, TSPOAP1, TTC16, TVP23A, U2AF1, UBE3B, UBR2, UBTF, UQCRH, USH2A, USP25, USP31, VPS37B, VPS45, WDR3, WWC1, XPO5, YKT6, ZC2HC1C, ZC3H10, ZC3H13, ZNF266, ZNF37A, ZNF483, ZNF598, ZNF780B, ZNF83, ZNFX1, ZNRF1, ZSCAN32

Column: 12935_2023_2863_MOESM1_ESM.xlsx-SuppTab_18-Unnamed_7
Genes (397): ABCA1, ABCC11, ABI3BP, ACAD11, ACBD7, ACSL3, ADAM32, ADAMTS18, ADAT2, ADGRD1, ADH1B, ADHFE1, ADM, ADNP2, AGBL1, AKAP10, AKTIP, ALKBH3, ANKS6, AP4M1, APOB, APOL3, APOL6, ARF1, ARMCX6, ASXL1, ATAD2B, ATF6, ATP10A, ATP2B3, ATP6AP2, ATP8B4, ATP9A, B3GALNT2, BCAR3, BCAS3, BCL11B, BEND2, BEND3, BLNK, BRD2, BRD9, BTG2, C1orf198, C21orf91, C2CD3, CA12, CACNA1C, CAMK2B, CCDC144A, CCDC80, CCDC88C, CCDC90B, CCL4, CD5, CD74, CD96, CDC25A, CDCA3, CDH6, CDKL5, CDKN2D, CDPF1, CECR2, CHD1L, CHIC1, CHRM5, CHST11, CIC, CITED2, CKAP5, CLCN5, CLEC2D, CLPTM1, CNNM4, CNOT10, COBLL1, COL8A2, COX16, CRAMP1, CSMD3, CTNND2, CXCL8, DAPK2, DCAF5, DDR2, DDX11, DISP2, DLC1, DLGAP1, DNAJC8, DPF2, DRC9, DTX4, DUSP19, ECHS1, ENOX2, ENTPD5, ENTREP1, EPAS1, ERCC4, ETV3, EXOC6B, EZH2, FAM76B, FARP2, FAT2, FBLN5, FBXL20, FCGR2A, FGD2, FGF1, FGF10, FMNL3, FNIP2, FOSB, FOSL2, FOXO4, FREM2, FREM3, FRRS1L, FYTTD1, GALNT5, GAN, GCK, GFRA2, GGT5, GK5, GLTP, GOLGA8A, GPR174, GPR19, GRHL1, GRIK3, GRIN2B, GSTM4, GZF1, HDAC3, HELZ2, HERC2, HLA-DQA1, HLTF, HPCAL1, HTR4, INHBE, IQCE, IRF4, ITGA5, ITIH4, ITPRID1, ITPRID2, JCAD, JDP2, JPH2, JPT2, KAT6B, KBTBD7, KCNC1, KCNIP4, KCNJ2, KCNN4, KDSR, KIAA0753, KLF9, KMT2D, KNDC1, KRT10, KYNU, LAIR1, LCP1, LMLN, LMO4, LOC105379199, LPCAT3, LRP2BP, LSM10, LSM8, LYN, LZTS1, MAFB, MAGI3, MALL, MAPK1IP1L, MAPKAP1, MASP1, MBD6, MDGA2, MECOM, MED24, MEST, MEX3A, MFSD2A, MMACHC, MMP16, MMP19, MNMIP1, MPEG1, MPP3, MRPL34, MRPL9, MRPS6, MTA2, MTCH2, MTX1, MUC16, MXD1, MYCBP, MYL6B, NADSYN1, NAV3, NBPF1, NBPF20, NBR1, NECAP2, NECTIN1, NELL1, NEMF, NFX1, NKD1, NKPD1, NNT, NOD2, NOL7, NPFFR1, NPIPB8, NPY2R, NR3C2, NRXN1, NT5C1A, NUCB2, NUDT2, NUDT4B, NUP188, NWD2, OPRM1, ORAI1, OS9, PALLD, PAX6, PCARE, PCDH7, PCDHB13, PDE5A, PDLIM2, PEDS1, PER3, PEX19, PHACTR4, PHF14, PIBF1, PIK3C2A, PIK3C2G, PIP5K1A, PLCB1, PLEKHA7, PLIN2, PML, PMPCA, POLR3D, POP1, POU2F1, PPARA, PPFIBP1, PPP1R3F, PRICKLE1, PRKACA, PROKR1, PSTPIP2, PTCH1, PTPRO, RAB6C, RAD18, RANBP17, RBM12B, RBM28, RBMX2, RCC1, RCN2, REL, RET, RFWD3, RHBDD1, RHBDF2, RMI1, RNF144B, RPF1, RPL7L1, RPS7, RTRAF, RWDD4, RYR2, SAMD4A, SCIN, SCN1A, SDHAF1, SDK1, SEMA3C, SENP5, SETBP1, SETD7, SGSM2, SH3BP2, SH3BP4, SHE, SKAP1, SKAP2, SLA2, SLC10A7, SLC16A12, SLC16A3, SLC22A23, SLC25A18, SLC25A51, SLC2A1, SLC37A1, SLC7A2, SLC7A8, SLC8A1, SMPD1, SOCS5, SORBS2, SOWAHC, SPRY3, SPTBN2, SRPX2, ST8SIA5, STAG3, STAM, STAU2, STK11IP, STK4, SUOX, SURF6, SV2B, SYNPO2, SYNRG, TAFA2, TAL1, TAPBPL, TBC1D13, TBXAS1, TCOF1, TCP11L2, TEX15, TFAP4, TFEC, TFPI, TGIF1, TGS1, TLL2, TLN1, TLR7, TMC2, TMEM138, TMEM184A, TMEM74, TPH1, TPH2, TRANK1, TRIB2, TRIM25, TRIP4, TRPC5, TRPS1, TRPV6, TTC16, TTC28, TYW1, UBE2QL1, UGT8, ULK1, UPB1, UROS, USP25, VILL, VIPR2, VPS50, VWA3B, WBP1, WSCD2, WWC2, WWOX, XPO4, XRN1, XYLB, ZBTB16, ZHX3, ZNF197, ZNF239, ZNF26, ZNF266, ZNF335, ZNF419, ZNF649, ZNF780B, ZNRF2, ZXDC
